Paper: PMC12979816
Gene lists read by software from the paper's tables and supplementary files (Rummagene). Names were converted to human gene symbols, whatever the organism studied; row order is not kept.

Column: 43856_2026_1401_MOESM4_ESM.xlsx-Puram2023_TME-Fibroblast_CAF_Signature
Genes (79): VCAN, PALLD, FNDC1, CHPF, HTRA1, MFAP2, COL8A1, TAGLN, LRRC15, POSTN, BMP1, GJA1, MYH9, IGFBP3, ITGB5, CRABP2, MYL9, IGF2, COL3A1, COL12A1, FN1, PRSS23, MMP14, SULF1, COL10A1, SUGCT, MMP11, LOX, MXRA5, ADAMTS2, SFRP4, PTK7, COL16A1, MFAP5, PDLIM7, KIAA1217, ITGBL1, THBS2, ACTA2, INHBA, NREP, FBN1, GLIPR2, WNT5A, COL1A2, COL4A1, ELN, SPARC, NEXN, TGFBI, TPM1, CDH11, LMCD1, ADAM12, PDLIM5, C12orf75, COL5A2, HCFC1R1, COL1A1, TIMP3, CERCAM, COL7A1, NBL1, COL6A3, ITGAV, PXDN, NTM, PMEPA1, OMD, COL11A1, CTHRC1, ISLR, HSPG2, FLNA, SDC1, ASPN, ENAH, ITGA11, COL5A1

Column: 43856_2026_1401_MOESM8_ESM.xlsx-STable2_macmarkers-gene
Genes (2484): NDUFV1, S100A13, PDLIM2, RACK1, IL23A, PIM1, BRK1, CYC1, SLC11A1, KRT16, RWDD1, ANTXR2, ST3GAL1, S100B, WIPF1, MPP1, CLEC4A, TREM1, STX10, FIS1, SET, CD83, PIM3, SLC43A3, COXFA4L3, CXCL8, DAPP1, ADAP2, CD2, DUSP1, NRP1, RNF7, TRIB1, NR4A3, FDX1, EIF3K, NCEH1, NBPF19, RASGRP4, TFF3, ABHD2, OPTN, UBC, HAVCR2, DDX3X, S100P, TNFSF14, RRBP1, CCL5, FAM120A, SDC2, UBE2I, SAV1, SOCS3, RNMT, OSBPL1A, PDE4A, GPX4, CACYBP, SLC31A1, MAP2K3, OTOA, ID2, RASA2, SLAMF7, VASH1, ANXA11, BAG3, MAFB, NUPR1, BBLN, RPL14, CBR1, LTAP1, VASP, CCND3, DDX24, HLA-DQB1, NRP2, PRCP, SLC40A1, ATP5PF, PDCD10, IER2, IGF2R, RAPGEF1, ZBTB16, IRAK2, MYADM, CCL20, VNN2, PNP, PFKP, TNFRSF1A, CLEC7A, EPB41L3, CCNL1, DDX5, NPL, RPL27, JARID2, ICAM3, CST7, TRAM1, TMBIM1, PARL, TCF4, CYB5R4, RALGDS, CD72, NLRP3, CNFN, PDK4, CCRL2, ELOC, NUB1, MACF1, USP10, RPS21, PSMB2, STIP1, ARHGAP26, TK1, TXN, LAPTM4A, SPHK1, LAMP2, INSIG1, BEST1, SDCCAG8, CNN2, NBPF14, PSMB3, G0S2, PLAAT3, CSF1, SYF2, SESTD1, TNFRSF21, PTAFR, CCT3, CASP1, HLA-DRB1, MX1, RGS12, RCAN1, UBE2L3, NDUFA2, TMEM91, TPP1, CMTM6, CIB1, CARS2, TPM1, RPL13A, GRINA, AGTRAP, TMEM219, RAB11FIP1, CAT, HS3ST1, IFRD1, B3GNT7, HLA-A, CTSH, CREM, BCL2A1, TAGLN2, UBE2B, ANXA4, LIMS1, AGPAT3, BIRC2, SERPINB9, SLC43A2, TMEM179B, FCGR1A, ELOB, F5, KRT6A, PARP12, PLCB2, RGS10, ARHGAP45, OAS1, STEAP4, ACTB, XPO6, EID1, TMEM154, PARP14, CD300E, TALDO1, SDF4, CLNS1A, GAPDH, PTEN, H3-3A, WASF2, FAM50A, NDUFS3, CCNY, NDUFB11, SEC11A, RPS5, ATP5MJ, ABTB1, PURB, NOP53, EVA1B, EIF5A, LMO4, P2RY2, ATF4, MYLIP, DPP7, IQGAP1, C2, OXA1L, TDP2, NUCB1, RARRES1, RTRAF, BSG, MPEG1, TMEM256, CCL4L2, CD300C, MAPKAPK3, TXNIP, GNPDA1, ANAPC11, ARF4, RAB5C, MPHOSPH8, DAZAP2, NLRP1, NECAP2, MT-ATP6, CD209, COPS9, PSMD14, ASGR2, ABHD5, RAB20, TMEM51, GTF3C6, MTF1, CD36, LILRB3, EVI2B, OAZ1, TPT1, TPM4, PRDX3, PRKCB, PFKFB3, SKP1, PLA2G7, CDA, TYMP, TMED2, PSMA7, ATP5IF1, ISOC2, GBP5, FBXL5, IL4R, PROCR, UQCRQ, NACC2, MYL9, S100A4, RNF149, DSC2, RPS4Y1, TMEM9B, PLTP, USP18, SMIM30, NDUFA6, SMIM3, AKR1B1, A1BG, SUMO1, ADAR, RIPK2, NBN, POU2F2, FBP1, GNB1, SOAT1, RHOB, DCAF7, GZMB, ARHGAP10, MT-ATP8, HNMT, TNFAIP2, NDUFB9, RPL32, KIF5B, GNPTG, PPP4R2, NDUFAF3, HVCN1, RGCC, EEF1A1, CCDC88A, LRRK2, SPP1, NAGK, EMILIN2, DSE, CD1D, B3GNT5, SLC8A1, CD33, HSPB1, MRPS34, FYB1, SNRPE, SDHD, CD47, COPE, QPCT, TIPE2, PPA1, ADD3, UBE2D1, RHOG, KLF13, SIGLEC10, GCA, NAPRT, ST14, PAPSS1, ATP6V0E1, MRPS21, PDXK, CCPG1, TSPAN4, TXNDC17, SERP1, VIM, CARD19, TNIP3, AP2S1, APOL3, TLR7, MT-ND4L, COMMD6, SGPL1, ROMO1, NXT1, TANK, ATP5MG, RPS20, SDC4, HSPA1B, PRDX6, KRT6C, CDKN1A, PSMD7, ZG16B, REEP5, ARHGDIB, PHLDA2, RAP1A, ARL8B, PIK3AP1, MYL12B, RGS1, RPL28, ERN1, TLR4, CPEB4, IFI30, HEXA, SWAP70, UXT, RNF181, SMS, POLR2E, IRF8, IDH1, NENF, GLRX, WTAP, S100A7, CD84, F3, REXO2, OAS2, BST2, QKI, CALU, GCH1, EIF3E, ELOVL5, TIMP1, PTGES3, MS4A6A, TTYH3, CMTM3, GJB2, RABAC1, TCEA1, BST1, UQCC5, COX6A1, SBSN, CAPZA2, ARLN, SIGLEC7, STAT1, TGM2, GZMA, ANTKMT, C3AR1, TAMALIN, KDELR2, SFN, GMFG, PLAUR, FCAR, MYDGF, AHSA1, SERPING1, RIPOR2, PKIB, H4C3, AGFG1, NDUFB4, SERPINH1, SLC24A4, BACH1, IFITM2, ALDH1A1, CHMP4B, ATP6V1C1, COX8A, CHIT1, AGPAT2, DYNLT1, NDRG2, RASGRP2, EIF1B, TREM2, CD48, PHF20L1, SNRPD1, LPL, MCEMP1, NFKBIE, STAU1, SKIL, PFN1, LBR, SMPDL3A, PPP1CA, MZT2B, SULF2, GYG1, MNDA, FMNL2, ARPC5, LSM3, JOSD2, ARHGEF40, LRG1, PCNA, ADM, H1-2, KLF3, CKS1B, HCAR3, SPRR2A, CLEC4D, NFE2L2, RPLP2, PIGS, CIAO2A, PPDPF, TOMM5, MT2A, HPGD, CCNI, RPS2, SERPINA1, PSMC2, TSEN34, LGALS9, SMDT1, CD3D, PNRC1, PDZD11, PLA2G15, PSMG2, EMC7, BAZ2A, LSP1, ABI1, IRF7, HSPA5, TNFAIP6, HSPA8, WSB1, CEBPB, ATP5PB, TUBA1B, HELZ2, CDC42EP3, POLR2J, CDCP1, EIF3M, NDUFB5, SPINT2, KLF9, EXOSC4, TMEM248, CHCHD2, TIPIN, CR1, LAMTOR4, VMO1, CSF3R, CTDNEP1, MGLL, PARP1, MS4A7, RASSF2, RPS23, JUNB, CISD3, MT-CO2, NDUFB1, CCT2, DERL1, C1orf122, SLC38A2, EEF2, DNASE1L3, BOD1L1, MT-ND3, RIN3, RPS6, COX7C, RAB7A, SHKBP1, BAZ1A, GRK2, SELENOM, KYNU, DRAP1, DHRS3, COTL1, MTMR11, CLIC4, ERRFI1, MORF4L2, SULT1A1, IRF2BP2, XAF1, RAC1, SMCHD1, MT-CO3, R3HDM4, CYTIP, SCARB2, TRMT1, IFI44, SYAP1, UGP2, ARPC2, TNFAIP3, LTA4H, PTPN6, GIMAP6, SSNA1, CKLF, RBP7, CD93, ERP29, ATP5F1E, EIF4B, HLA-C, RPS18, TADA3, CREB5, MDH1, NINJ1, SNX9, SLC15A3, ADORA3, TCEAL3, N4BP1, NHP2, PSME2, NSA2, MRPL20, HSD17B14, BID, FGD4, LMAN1, TXN2, YIF1A, CDC42EP2, LSM10, HBEGF, CATSPER1, RAP2B, IL4I1, FBL, LGALS3BP, RPL41, TBCA, ST13, NFKB1, PTGER2, CSRNP1, ERH, OST4, STOM, FUCA2, SLC7A11, C5AR1, LGALS2, ANAPC16, UFC1, FGL2, GCHFR, SDF2L1, ERP44, VAT1, HRH2, MT-ND1, PSMA1, SEM1, LPAR6, SUMO2, TCP1, GALM, C9orf72, IGFLR1, C1QA, CDC42, MAP3K2, EIF4E3, MARCKSL1, PGD, NAGA, OAZ2, RPS7, EIF5B, THEMIS2, EMC4, EPC1, CYBB, TMEM14C, SELL, IQGAP2, MGMT, TLE5, NEK6, GNB2, ECHS1, FOXO3, KDM6B, AGTPBP1, SMAP2, SMCO4, COMMD1, PLK3, CHD1, MMP24OS, TMX1, CD37, ARRDC3, PLSCR1, ARHGAP24, RPL37A, TNFSF10, MT1G, CD274, CELF2, TRA2B, C1QC, DNPH1, RFLNB, USF2, DCTN2, PSMB1, TUBA1C, ARHGAP18, TM4SF19, DPYD, PRELID1, RPS3, PRDM1, CLEC11A, LYN, IFNGR1, ATOX1, NCOA4, CNPY3, CD40, UQCRC1, ATF3, STATH, SNX3, CLK1, CYFIP1, UBE2E2, PCBD1, CHST11, VDAC3, GABARAP, TAPBP, ARF3, RHOA, NFKBIA, UQCR11, ACSL1, RETN, SRP9, UBE2R2, ABCA1, OCIAD1, ATP6V1D, SLC25A19, P4HA1, XBP1, CXCL1, SNRPF, CXCL11, MT-ND2, SNRPG, PLGRKT, RNASE2, LILRB2, VCAN, COPZ1, ID3, CTNNB1, PLBD1, FCGR2A, SFPQ, CD163L1, CDC40, TRIM22, ANKH, GDI2, S100A9, ATP1B3, NPM1, PECAM1, SPG21, HMOX1, HEBP2, CYRIB, GADD45B, CXCL2, SIRPB1, LGALS1, LACTB, CD82, NFIL3, HES4, IL18, PDPN, CNPY2, PTPMT1, PSAP, TRABD, SRRM2, YWHAZ, LMNA, HMG20B, MRPL12, FNIP1, PRKACA, STXBP2, SAT2, RBMX, FAM110A, CBX6, HACD4, LIPA, EAF1, FEZ2, CLEC5A, RPSA, BCAP31, HSPA6, TPI1, YIF1B, JTB, MAN2B1, BLVRB, ZNF331, MRPL40, HNRNPH1, TGIF1, CTSL, MEA1, TNS3, GAA, WARS1, SASH3, RBM3, CD4, APPL1, CHID1, POLD4, LAIR1, RAB34, MMP9, PER1, NCF4, NDUFAB1, BRD2, GPBP1, RNASET2, PPT1, MRPL33, IFITM3, CCL3, ITPR2, IVNS1ABP, ANKRD37, H2AJ, RASGRP3, OASL, BTK, RAB7B, RPS27A, DENND10, SELENOS, ITGA4, CSF1R, ZDHHC24, RPL5, MMP7, ZFP36L1, HNRNPM, COX6C, SH3PXD2B, DAPK1, NDUFS5, MRPL15, HMGB2, NAF1, PTMA, CYP1B1, SF3B5, DEK, MX2, TMEM14B, PHB1, SLC3A2, C1orf162, TAP2, SRSF3, MUC5B, TNFAIP8, GPNMB, SCP2, FAM174C, PXDC1, HADHB, KRT5, PGK1, PTPN2, PNISR, ATP5F1B, RNF130, LDHA, TRIR, RASSF3, NAMPT, RPS17, CD164, NR4A2, PLXND1, SAP18, GPBAR1, TM2D2, GSTP1, OLFML2B, MFSD1, TKT, RPLP1, PSMB5, EML4, COMT, TMEM205, DDIT4, RPL19, TESC, RNH1, RGS19, CD300A, HLA-DRA, NDUFS4, IFI16, FNDC3A, DARS1, RNF13, IFI27L2, GTPBP1, RAC2, VMA21, HMGB1, SPTAN1, GNG5, TMED5, TPMT, NRBP1, USP3, NUCLEOLIN, GSTO1, MAP3K8, MBOAT7, SLC25A6, IDI1, CLEC2B, NDUFA13, RSL24D1, SLC31A2, UQCRHL, OLR1, IL6, CD81, VAC14, COXFA4, TUBB4B, PRDX5, DSTN, MSR1, S100A16, UBE2A, TNNT1, EHD1, SRP14, RPS27L, RPN1, FPR2, ISG15, CSTA, KRTCAP2, LILRB1, TBXAS1, P2RY6, TRPV2, CXCL9, LYZ, CORO1A, PSMA5, ADA2, GNS, UBB, RAPGEF2, LILRB4, POMP, MOB3A, ARMH1, SURF1, MAP1LC3B, ZFAND5, DDX3Y, TAGAP, RPL37, GTF3A, GIMAP4, LSM5, ACTG1, RPL7A, SPRR3, CLEC10A, SRGN, RNF19B, S100A12, CCL3L1, ZCRB1, DUSP6, POLE4, CACUL1, JUN, DRAM1, CES1, NUCKS1, PROK2, SSB, TWF2, FAM133B, FKBP2, SLC1A3, MTHFD2, PPIF, TEX264, IL2RG, EMP3, CD52, VDAC1, MAP4, MFSD12, MT1F, LAG3, RSU1, FABP3, BCAT1, KRT10, FAU, KLF6, ADAM28, ATP5MC1, CCL4, CSGALNACT2, EIF5, TMEM147, ILF2, NRGN, TLE4, MICOS10, CCL2, SIVA1, IL10, PTGS2, GNAS, UCP2, DNM2, COX14, BTG1, UBE2S, CRTAP, GNLY, SIGLEC1, CCL18, APOBEC3A, KRT13, DECR1, COX5A, CYCS, MBD4, MGST1, ARF5, NRIP3, STK4, GAPT, ENY2, CD7, TZMP1, INPP5D, HLA-DPA1, BAX, GLMP, MIDN, MITF, RPS11, METRNL, IGSF21, PDLIM7, RANBP2, SEC11C, NFAM1, IFIH1, TMED4, ETHE1, FKBP5, MMP1, CCDC85B, PI3, ANXA1, TUBB, PTK2B, SURF4, MCFD2, OGFRL1, TMSB4X, CCDC107, RXRA, IL1R1, GIMAP7, RARA, SECTM1, ATP6V1F, SUCLG1, AHR, GSDMD, SGPP1, OXSR1, RPL6, RPL4, ID1, RAB14, AP2A2, PPP1R15B, FPR1, SELENOT, IL1B, MYO5A, CKAP4, NAIP, CREBL2, SLC25A39, BTG2, CCDC59, UQCC2, CNIH4, FLT1, H3-3B, DEFB1, FOS, SELENOP, HSPD1, RTN4, SLC2A3, AKAP9, AGO2, VEGFB, DRAM2, ANP32A, ATG16L2, PBDC1, FOSL2, NFKBIZ, HLA-B, IRS2, PARP9, OCIAD2, RIOK3, MERTK, GLA, TFEC, ARL2, ACTR2, CLN8, CHCHD10, CNBP, HCFC1R1, TFPT, HLX, RPL13, CD109, FUNDC2, LAMTOR3, SLC11A2, HSD17B12, RNASE6, TMEM50A, RPL23A, MCTS1, FCGR3A, SSH2, POLR3GL, ARF1, GPR84, MCRIP2, PRDX1, CCL13, GET3, AOAH, CTSC, FAM162A, MTDH, TRIM25, SYNGR2, PLP2, CTSZ, RPS14, BCL6, MGAT4A, CD44, PSTPIP1, EIF4A3, TNFRSF14, RILPL2, PSMD8, ABL2, IL1R2, FMN1, CST3, RYBP, RANBP1, BEX3, MRPL54, ZFYVE16, GLS, TP53BP2, CNDP2, PLAU, VOPP1, DYNLRB1, EIF6, RUNX1, ACP5, SIRPA, SELENOK, HSD3B7, RPL22, NANS, DAB2, TMEM176A, RB1, AGAP3, NOTCH2, EZR, COX6B1, IL10RA, MRPL14, HSPH1, DNAJC3, SLA, MBP, ZNF467, ADAM8, PET100, DEGS1, SLC4A7, RPL29, B4GALT1, RPL39, IFI6, SPATS2L, RPS28, ATP2B1, RAB27A, MCTP1, VSIR, ANXA2, VAMP5, ATP5ME, TMEM258, GAS6, RPS13, CISD2, TRIM38, TGFBR1, SUCNR1, IL3RA, SLC20A1, SNRPB, SLC2A6, CDC37, TMEM59, HADHA, EIF3H, TMT1A, IL18BP, EMP1, GPRIN3, IRAK3, IRF1, PDIA4, ZC3H12A, CYRIA, PFDN4, PARK7, CAPN2, ARL6IP5, STX4, ATF5, HLA-F, SLC5A3, DNAJB6, ZNF267, HCST, FNBP1, SLC25A37, CHPT1, MOB1A, SOD2, CHP1, DUSP23, RPS25, TIPARP, TACC1, EPB41L2, TCN2, N4BP2L2, CMPK2, SLC25A24, DNAJA1, ARPIN, GNPTAB, GPX3, MRPL52, CNIH1, CMTM2, TRAF1, COX19, PLEC, TUBA1A, TXNL4A, CSF2RA, MYO1G, PSMC3, S100A2, NABP1, RTCB, CFP, TMEM71, RMDN3, KMT2E, UBL5, NME1, GLIPR1, ATP1B1, TSPAN3, RAB3D, NRG1, ARSA, HIF1A, CD163, RAD23A, SP110, MT1E, CXCL10, HSPA4, ZDHHC12, SLC39A8, SELENOF, RAB31, TXNDC12, CAPNS1, RHEB, NEDD8, TPM3, RPL36A, ST8SIA4, HLA-DPB1, EEF1B2, LILRB5, LRPAP1, GNB4, LMBRD1, TMSB10, ARFGAP3, BZW1, SARAF, CYSTM1, GPR65, SPCS1, FYN, MAP3K3, DDRGK1, MEF2C, CYP27A1, ARL6IP4, IGSF6, CMKLR1, ITGB1, SNX2, MGAT1, COX7A2L, HLA-DQA2, DST, PSMB8, NDRG1, FCER1G, MS4A4A, ITM2B, SPARC, RPL3, RASGEF1B, LY96, ARPC4, ACE, RHBDD2, TMEM87B, COX4I1, ITGB8, FURIN, PMAIP1, CHD9, PLAAT4, DNASE2, TECR, CAPZA1, HNRNPAB, RBM39, IDO1, EMB, SEMA6B, CANX, IFITM1, RPL36, PABPC1, MANF, LGALS3, MRPL18, GPCPD1, MRPS7, ATRAID, CXCR4, M6PR, NCF1, SH2B3, CLTC, MAFF, MCL1, CLTA, PRNP, NDUFB3, ENPP2, LACC1, PYCARD, MAP2K2, FCN1, LPXN, AQP3, HSP90B1, RPS10, NME2, TSPAN15, CARD16, MEF2A, CPPED1, PTMS, HMGA1, OTUD1, CTDSP1, MKNK2, FMNL1, PFDN5, NDUFA9, P2RX4, SNX17, CAMK1, ASAH1, ERICH1, ZNHIT1, GM2A, VEGFA, SQSTM1, ADISSP, HIPK3, LIMD2, PRXL2A, CXCL5, PEA15, JKAMP, CSTB, AP1S2, ADGRE2, SNAPC1, RPS19, KRT17, HNRNPA1L2, RPS8, PPM1F, ENG, FTH1, SUB1, GPI, PSME1, RIN2, CD14, MATK, HMGN2, SIPA1L1, VSIG4, FCGRT, PHACTR4, ETV5, SLIRP, HERPUD1, APMAP, PXN, YWHAB, ARL4A, IGF1, MRPL23, AP1B1, ISCU, IFI44L, ITGAV, SCAND1, IL32, CDKN2D, PSMA4, SDHB, FGD2, SSR4, RNF114, PIK3IP1, DUSP3, OLA1, LPCAT1, RNPEP, RABGAP1L, KCTD12, PRDX4, RHOQ, ACOT7, NDUFA12, FERMT3, ARL5B, STX11, VSTM1, DDAH2, GLT1D1, IDH2, RPL7, RNF213, LSM8, ANKRD22, SEMA4A, NDUFS6, VPS26A, RBP1, ANKRD28, SDC3, TLR1, ARPC3, C3, DUT, PHACTR2, CALR, GBP4, IER3, C11orf58, PID1, ARF6, IER5L, IL2RA, C19orf38, PDLIM4, ITGA5, ATP5MC2, EVI2A, HINT1, HTRA1, RPL23, RPS16, ADAM9, ZBTB38, DDOST, UQCRFS1, RAB21, IMPDH1, SPRED1, FOLR2, ATP6AP2, STK10, G3BP1, PKN2, MMP12, TLE3, SATB1, UROD, GRB2, NUDT3, CD38, PSMA2, CAPZB, RHOC, S100A11, ODC1, POLR2K, ABI3, CPD, RNF24, PLXDC2, SAT1, CD86, CHMP5, GLB1, EIF2AK2, MAP2K1, HLA-DQB2, PCIF1, GADD45A, CD99, AVPI1, TOMM7, RPS26, SORL1, CTSK, MRPL41, JAML, NIBAN1, MZT2A, SNRPC, RAB9A, CALM2, TUBB2A, DOCK4, PEBP1, DSP, PHACTR1, SLC16A10, STK17B, LEPROT, TXNL1, THAP2, DCTPP1, KRTDAP, SOD1, SH3BGRL, EIF4EBP2, FMNL3, DNAJB11, TNFRSF4, EIF3F, NCF2, SRM, MGST2, ELL2, RPS27, CITED2, BIN2, UQCR10, KLF10, PSMB10, MAP1LC3A, CFL1, SPCS3, RPL31, PLIN2, F13A1, MRPL51, CTSS, DNAJC4, MTPN, MPG, BNIP3, INHBA, EIF2S3, ALKBH7, TSC22D3, TNFRSF12A, UBE2L6, ATP2C1, VPS37B, SNX8, RAB13, CAST, MGST3, HEXIM1, GOLGB1, GNAQ, CALM3, MCOLN1, SCPEP1, ITGB7, ABCC5, HBB, PGLS, TMEM37, SERPINB2, ITGB1BP1, TOR1AIP2, PCBP1, NR1H3, RPS24, EIF1, VKORC1, BCLAF1, CHMP1B, CCL3L3, TCEAL4, EGR1, NFE2, OS9, SEC13, PDCD6, SNX6, GPR155, IFI35, RPL35A, IGFBP4, HCK, SPRR1B, UBE2D3, SLC27A3, SELPLG, RELB, RAB10, UBE2J1, UGCG, TFRC, SOX4, INTS6, SAMSN1, KCNMA1, GOLIM4, IER5, ATP5F1C, RPL17, MKNK1, SAMD9, LY6E, CLIC1, KLF4, ARID5A, PSMD1, RAP1B, IL17RA, TSPO, NDUFA11, TLR2, DBNL, ATP5F1A, CRADD, YBX3, MOB3B, IDH3G, PELI1, ARL4C, P4HB, FAM20C, SERPINB6, APEX1, CHCHD5, ERO1A, CSF2RB, RGS2, FLOT1, IFI27, CD68, COMMD9, ZFAND2A, PTGER4, SLC7A8, GBP2, MRPL27, PLD4, JMJD1C, MLEC, NBEAL1, GLIPR2, AQP9, LAMTOR2, THBD, FXYD5, SCIMP, PRAM1, RAB8A, ATP6V1E1, YWHAG, ABRACL, UBA52, RICTOR, AXL, NASP, MYO1F, ACBD3, FUOM, PTX3, NCSTN, RPL21, ME2, RGL1, HLA-DMB, HES1, PILRA, DNAJA4, RAN, EMC10, TLN1, ATP5F1D, ATP6V0D1, GADD45G, CFLAR, TOMM40, TRMT6, CIMAP1B, JAK1, ATP5MF, SAMHD1, MDH2, UTRN, MRAS, NUFIP2, TMEM160, TET2, CBX3, FRMD4B, RPL18A, NAA38, ATP6AP1, LGMN, CCR1, HM13, VTI1B, CALHM6, FUCA1, ATP1A1, DPYSL2, EDF1, ASGR1, SLC25A3, PHC2, EPHX1, ATP5MC3, ITGAM, CD74, SLC25A5, GHITM, STAB1, LILRA1, POLR2L, YBX1, GBP1, LAPTM5, BCL3, TMED10, OSTC, OSTF1, ATP5MGL, TMBIM4, DNAJB1, ATP5MK, TIMM8B, LAMTOR1, LTB, COMMD7, BPIFB2, PDIA6, RNASE1, NKG7, PPIG, MRPL34, RNF166, ADAMDEC1, FIBP, SMOX, NTAN1, KPNA2, PAG1, NUDT16, B4GALT5, PTP4A1, METTL9, SIGIRR, GNA15, FKBP4, DHRS7, LMAN2, HCLS1, NFAT5, NDUFS8, RUNX3, GUSB, SRSF5, CASP4, IFIT3, TNFRSF1B, MACROH2A1, CFD, RALA, TM9SF2, AP2M1, SLC36A4, PSMA3, PYURF, NAA20, COPRS, RSAD2, C12orf57, LEPROTL1, LAT2, MYD88, DNAAF1, MYO1E, TBCB, RPS3A, PFKL, LSM4, NUMB, SSR1, P2RY13, HNRNPA1, PMP22, MFSD2A, NACA2, MT-ND6, UQCRH, BRI3, BEX4, ORMDL2, DNAJC15, RPL35, UBXN1, ALDH2, LYST, C9orf78, SLC6A6, ERGIC3, UBXN4, LCP2, NPC2, MYL12A, DOCK10, RAB32, CRISPLD2, ARID5B, PHLDA3, AP3D1, EIF4E, TMEM176B, APOE, CD46, NUP214, HAPSTR1, ABHD12, ZFP36, RPA3, HMGN1, SGK1, CCDC47, PTTG1, IL1RAP, CIITA, JOSD1, TNFSF15, SMG1, GABARAPL1, CEBPD, OTULINL, YPEL3, NR4A1, APH1A, ATP6V1H, PHLDA1, TNF, ZNF106, PPP1R15A, PLEK, GNA13, CTSB, GSTK1, TNFRSF18, ATP5PO, USP12, NFIC, ARL6IP1, SDCBP, SUMO3, CXCL3, KIFC3, C1orf56, ESD, NDUFA8, ALG5, WDR83OS, CLEC12A, PRMT9, WAS, FN1, PLEKHB2, SSR3, NFKB2, KRT1, MAPK6, LRRFIP1, NDUFC2, DUSP4, HCAR2, ATP6V1B2, PEPD, SNX5, IGBP1, KLF2, NECTIN2, GPR137B, C1QB, SEC61G, NDUFB10, MED13L, HMGN3, MMP14, NXF1, MRC1, MT-ND5, GRAMD1A, APOC2, KATNBL1, TNFSF13B, EIF3L, PDCL3, SRSF2, ACOT9, SPI1, CSDE1, CSK, C1QBP, ARL1, EREG, DMXL2, REX1BD, KIF22, TMBIM6, MRPS15, TGOLN2, HEXB, KRT14, H2AC6, LDHB, LY86, COX5B, HSD17B11, GLUD1, BMP2K, SPPL2A, OSM, PTTG1IP, TMEM70, NDUFV2, ECH1, FCGR2B, MRPS6, CYBA, RASSF5, RPS29, GK, PSMF1, MEGF9, RASSF4, GGCT, TM6SF1, SERPINB1, TNFSF12, LY6D, CPVL, ATP13A3, NDUFB7, LILRA5, MECP2, NICOL1, ETV3, PSMD11, MRPL4, SEC61B, GIMAP1, GNAI3, PTP4A2, SNRPD2, RESF1, CWC15, ELOVL1, RPL38, HLA-DQA1, SSBP1, CCT5, TRAPPC1, CD276, COA3, ATP6V0C, MT1X, SERF2, DUSP5, BHLHE40, CHI3L1, RBIS, RALY, BOLA3, CTNND1, DAD1, BIRC3, PPIA, BTF3, BNIP3L, SMARCD3, MSN, SHISA5, NCKAP1L, NEU1, CAPG, LCP1, SHOC2, BTG3, PPP1R14B, RNASEH2C, PCBP2, SRSF9, ITGB2, CRIP1, STMP1, DUSP2, RPN2, PA2G4, RENBP, ATP6V0B, MAP4K4, RSRP1, SLPI, SPCS2, CCDC69, BANF1, POLR1D, FRMD4A, NDUFS7, RPL10, TYROBP, THBS1, LILRA2, RPL34, SPAG9, LAMP1, MIF4GD, FKBP1A, JDP2, SRRM1, NHLRC3, SRC, GAL3ST4, CHORDC1, PDE4DIP, AGO4, TNFSF13, ANPEP, FES, VAMP2, SPRR2D, FOSB, EIF3G, RNF144B, TMEM230, UQCRB, ADGRE5, SLC44A1, CD63, RPL26, RPL8, CXCL14, SNF8, ME1, SDHC, COX7A2, ARPC1B, BASP1, SMIM26, CD9, PPIB, BLOC1S1, AMPD3, HDAC9, GBA1, U2AF1, MAF, DYNLT3, ZEB2, NAPA, JUND, MICOS13, NAAA, RBX1, HERC5, RAB5IF, TMEM208, RPL10A, IL7R, FGR, JUP, MMP19, RHOH, ACTN1, NARS1, TMEM109, NAP1L1, CORO1C, AREG, PKM, RPS9, TNIP1, ACSL4, TIMP2, SUGT1, NDUFC1, SDSL, SRP72, DNMT1, RNASEK, ZFP36L2, PTPN1, SLC7A5, CLEC4E, ENTPD1, APOC1, SPRR2E, PRKAG2, CD69, WASHC4, HS3ST3B1, HSP90AA1, CKS2, IL1A, S100A10, HSP90AB1, FLNA, NDUFA1, APRT, ATG3, ITGAE, S100A6, CA2, PERP, RPL15, MTCH2, AIF1, OLFML3, GNAI2, SNX10, ALDOA, ZBTB43, PLAC8, GASK1B, MIF, TMEM170B, RPL11, VDAC2, NDFIP1, TAP1, IL13RA1, TCEAL9, CTSA, PDE4B, PRDX2, YWHAE, GLUL, FAM53C, SCD, PSMC4, RPS15, STMN1, RPS15A, DENND3, GPX1, ZBTB7A, TSC22D1, EEF1D, LTB4R, MCRIP1, DOCK2, PLD3, AKR1A1, ABCG1, SLAMF8, MCUR1, CALM1, GPSM3, NACA, GNG2, PYGL, ATP5PD, SNAI1, HPSE, PGAM1, PSMB9, HLA-DOA, NDUFB6, DDT, PTPN18, KMO, PSMA6, CMTM7, TMCO1, MRPL53, GABPB1, AUP1, VPS28, SLC7A7, DENND5A, RBPJ, LSM6, HIGD2A, PNPLA8, PADI4, IFIT2, ALOX5AP, TMA7, RPL24, SDS, FNIP2, MARCKS, NMI, CCL8, FUS, CYTH4, LRP1, RPLP0, JPT1, ALCAM, PTPRC, PLBD2, GPR183, MTMR14, PSENEN, GAS7, ETS2, NHSL2, FTL, RPL27A, TMEM167A, PTRHD1, DOK2, TUBA4A, RPS12, SNAPIN, COX7B, FPR3, ADPGK, MSRB1, S100A8, SSR2, YWHAQ, EVL, CSNK2B, AZIN1, SIGLEC12, LYSMD2, RPL12, FNDC3B, C1orf54, ALAS1, SCAMP2, ANXA7, CD55, HK2, ETF1, ITGAX, MCUB, LAP3, HSPA1A, KCNE3, MPC1, CLIC2, SLC38A6, DDX60L, RNF141, SQOR, MRPL57, OSBPL8, DCTN3, HNRNPU, RGS18, CEP170, NDUFA3, REL, UNC93B1, CPM, SASH1, KDELR1, KRT6B, GSN, TES, ELOF1, ICAM1, IRAK1, SLC66A3, GGT5, SOCS1, RPL30, VPS29, CXCL16, CTSD, NUDC, GLTP, SAMD9L, RPS4X, ILK, UBE2F, PTPRE, IFNGR2, DYNLL1, PLEKHO1, ACTR3, LST1, SERPINF1, HSPE1, CARHSP1, MPC2, CD302, NOL7, CCR2, POLR1F, SH3BGRL3, EIF2S1, HLA-DMA, PDIA3, UBXN11, CREG1, HDLBP, VAMP8, CORO1B, MARCO, YWHAH, FCHO2, ADA, LITAF, SRSF7, GPR34, NDUFB2, PSMB6, SEC61A1, BLVRA, VCL, HNRNPC, XRN2, MAX, TMEM60, HLA-E, PRMT2IP, MXD1, SLC16A3, APIP, FABP5, A2M, MDM4, ATP2A2, EPSTI1, CYB5A, GSPT1, RER1, PPP1R10, SLC39A1, SERINC1, CEBPA, NFKBID, MESD, SLCO2B1, HLA-DRB5, OAS3, ACP2, ANXA5, H2AZ1, NDUFB8, ANP32B, DHRS4L2, SELENOW, ZNF706, CD151, EIF4EBP1, ACOT13, B2M, ZNF90, HNRNPA2B1, ZBED11, FAM107B, TSPAN33, HIPK2, CLPTM1, TMIGD3, DDX21, SPTLC2, CD80, PPCS, TUFM, GRN, CD59, IL1RN, UPP1, COPS6, VMP1, SCO2, GOLGA4, NT5C3A, TGFBI, DDIT3, ADAM19, NOP10, SEC14L1, TMED9, APLP2, RPL18, DBI, ISG20, IFIT1, CYBC1, SELENOH, RPL9, IMPA2, AAK1, RPL36AL, BNIP2, LRRC25, USP15, CIAO2B, ENO1, LHFPL2, STX7
